Paper: PMC8328898
Source: Rummagene, which extracts columns of genes from supplementary tables. Genes are given as human symbols even where the study used another organism, and not in the table's order.

Column: v1.xml-Table_1-Gene_Symbol
Genes (19): MUC3A, MUC22, MUC15, MUC5AC, MUC7, MUC8, MUC16, MUC19, MUC21, MUC17, MUC13, MUC6, MUC1, MUC20, MUC5B, MUC12, MUC4, MUC3B, MUC2

Column: v1.xml-Table_2-Symbol
Genes (6): MUC16, MUC22, MUC1, MUC21, MUC20, MUC4
